Gene lists read by software from the paper's tables and supplementary files (Rummagene). Names were converted to human gene symbols, whatever the organism studied; row order is not kept.

Genes (37): KRT18, TBX19, DKK3, GPC4, SLC32A1, GNAS, NTS, FAM107B, ELN, S100A11, QPCT, CALB1, CAB39L, ACE, EDIL3, CLU, CSRP1, ENPP2, SORBS2, PRL, LTBP3, MAOA, DBI, LAMA4, ANXA11, LASP1, DCN, PDLIM1, MFGE8, KCTD12, LGALS3, POMC, CRABP2, LAMC2, CACNA2D2, APMAP, GH1
Column: cancers-12-02980.nxml--Gene_Short_Name
Caption: lists showed 38 differentially expressed molecules at both the mRNA and protein expression level (**Table 1**)  Common molecules presented in transcriptomics and proteomics studies. Thirty-eight molecules were differentially expressed at both mRNA and protein level in functioning (FCA) and silent (SCA) corticotroph adenomas. Molecules up-regulated in FCA are presented with positive fold of change valuesGH1PRLPOMCLGALS3ELNKRT18CACNA2D2ENPP2DKK3ANXA11LAMA4MAOAMFGE8ACEDCNCALB1TBX19SORBS2KCTD12APMAPLTBP3GNASMAT2A *LASP1CAB39LCSRP1QPCTCLUS100A11DBIPDLIM1FAM107BSLC32A1GPC4EDIL3CRABP2LAMC2NTS

Paper: PMC7650558
